Source: Rummagene, which extracts columns of genes from supplementary tables. Genes are given as human symbols even where the study used another organism, and not in the table's order.

Genes (880): ABAT, ABCA1, ABCC5, ABCE1, ABHD2, ABHD8, ABTB3, ACAD10, ACAD11, ACER3, ACHE, ACOT1, ACOT4, ACOX2, ACOX3, ACSS2, ACTA2, ADGRG6, ADORA1, AFAP1L2, AGO2, AHCTF1, AKAP1, AKIRIN1, AKR1C2, ALAD, ALDH1A3, ANGPTL4, ANK3, ANKRA2, ANKRD1, ANKRD13D, ANKRD23, ANKRD33, ANKRD50, ANXA1, APBA3, APMAP, APOD, AQP11, ARFGAP1, ARHGEF16, ARHGEF19, ARID4B, ARMCX1, ARMCX6, ARPP19, ARRB1, ARRDC2, ASAP2, ASB9, ASPSCR1, ATF3, ATG16L2, ATP11C, ATP1B1, ATP2C2, ATP6V0A4, ATP6V0E1, ATP6V1C2, ATP6V1E1, ATRIP, ATXN1, AURKA, AVPI1, B3GALT4, B4GALT1, BACE1, BAG1, BANP, BARD1, BATF, BAZ1A, BBOF1, BCAM, BCDIN3D, BCL2, BCL3, BCL9L, BDKRB2, BICDL2, BMF, BMP7, BNIPL, BPNT1, BRIX1, BTG2, C12orf76, C14orf132, C17orf58, C1QTNF6, C1orf115, C1orf122, C1orf21, C1orf216, C2CD2, C6orf141, CA12, CA2, CA5B, CACNG6, CACYBP, CALCR, CALHM2, CALML5, CAMK2G, CAMK2N1, CAP2, CAPN5, CAPN8, CARHSP1, CBL, CBX6, CCDC102A, CCDC117, CCDC74A, CCDC86, CCDC92, CCN2, CCN5, CCNA1, CCNA2, CCNG2, CCNP, CCPG1, CD44, CD55, CD82, CD9, CDC34, CDC7, CDCA7, CDH1, CDH10, CDH3, CDK6, CDKN1A, CEBPA, CEBPD, CEL, CELSR2, CEMIP, CEP15, CERT1, CFAP206, CGN, CHD9, CHEK1, CHKA, CHORDC1, CHPF, CHPT1, CHSY1, CITED1, CITED4, CLCF1, CLDN1, CLDN23, CLDN9, CLIP2, CLIP3, CLMB, CLN3, CMSS1, CNST, COL12A1, CORO1B, CORO2A, CRABP2, CREBRF, CRIM1, CRISPLD2, CROT, CSDE1, CSE1L, CSNK2A1, CSRNP1, CSRP1, CTNNAL1, CTNND2, CTPS1, CTSC, CTSD, CUTC, CXCL12, CYB5A, CYP1A1, CYP1B1, CYP26B1, CYP2R1, CYRIB, CYSRT1, DAB2, DCAF4, DCDC2, DCPH1, DDAH1, DDX21, DDX47, DDX51, DEDD2, DENND2C, DENND2D, DEPTOR, DHRS2, DHRS3, DIDO1, DIO1, DIP2C, DKK1, DLL1, DNAAF1, DNAAF19, DNAJB6, DNAJC12, DNAJC22, DNAJC30, DNPEP, DOCK1, DOCK8, DOK7, DOP1B, DRAM1, DSCAM, DSE, EDC3, EDN1, EEF2KMT, EFEMP1, EFHD1, EFNA1, EFR3B, EGR1, EGR2, EIF3J, ELF1, ELF3, ELF5, ELOVL6, ENC1, ENO3, ENTPD3, ENTPD8, ENTREP2, EPB41L5, EPHA2, EPHB3, EPOR, EPS15L1, ERBB3, ERC2, ESR2, EVA1C, EVI5, EXO1, EXOSC2, F2RL1, FAM111A, FAM131A, FAM174B, FAM216A, FAM234B, FAM43A, FAXDC2, FBN2, FCAR, FCF1, FGF13, FGF18, FICD, FIRRM, FKBP4, FLNB, FLVCR2, FOXC1, FOXD2, FREM2, FRMD6, FSCN1, FUT4, FUT6, FXR1, FXYD3, FZD7, FZD9, GAB2, GADD45A, GALNT16, GALT, GART, GDF15, GDPD3, GFRA1, GHR, GINS3, GLA, GLB1L2, GMEB2, GNA14, GOLPH3L, GPATCH4, GPHN, GPR37L1, GPR68, GPRC5A, GPRC5C, GPSM1, GRAMD1A, GRB10, GREB1, GREB1L, GRHL3, GRIPAP1, GRM4, GSTM3, GSTZ1, GTF2IRD1, GYG2, H1-0, H2AC6, H3-3B, H3C10, H4C3, HBEGF, HCAR1, HEG1, HELZ2, HERC5, HES1, HEXIM2, HEY1, HEY2, HEYL, HIPK2, HK1, HLA-DRB5, HMG20B, HMGCL, HMGCS1, HNRNPU, HOMER2, HOPX, HOXC13, HPDL, HPRT1, HS6ST2, HSPA12A, HSPA4, HSPA5, HSPB8, HSPH1, HYKK, ICAM3, ID3, IER2, IER3, IER5, IFI6, IFIT1, IFNGR2, IFT122, IGDCC3, IGFBP3, IGFBP4, IGFL1, IGSF9, IL17RB, ING3, INHBB, INO80B, INSIG2, IRF2BPL, IRF6, IRF7, IRF9, IRS1, IRS2, IRX5, ISG20, ITGA5, ITGB4, ITM2A, ITPRID2, ITPRIP, JAK2, JPH3, JPT1, JUN, JUNB, KANK1, KCNK1, KCNMA1, KCTD9, KEAP1, KHDC4, KIAA0513, KIF13B, KIF1A, KIF20B, KLF4, KLF6, KLF9, KLHDC8B, KLHDC9, KLHL24, KLHL36, KLK11, KREMEN2, KRT13, KRT15, KYNU, LAMC1, LARS1, LATS2, LBX2, LCP1, LDHD, LEPROT, LGALS8, LHX6, LITAF, LLGL1, LMCD1, LRIG1, LRRC15, LRRC8A, LRRC8D, LRRC8E, LYAR, LYPD1, MACF1, MAD2L1, MALL, MAOA, MAP2K3, MAP3K1, MAP3K5, MAPT, MARCKS, MARS2, MARVELD3, MATK, MB, MB21D2, MBNL2, MBOAT1, MC1R, MCCC1, MCCC2, MCM10, MCM3, MCM4, MCM5, MCOLN3, MELK, METTL2A, MICB, MID1IP1, MIDEAS, MIDN, MITF, MMD, MME, MPZL2, MREG, MSX1, MT1X, MT2A, MTCP1, MTREX, MTRR, MX1, MXD4, MYADM, MYB, MYC, MYEOV, MYH9, MYPN, N4BP3, NAB1, NANS, NAV2, NBEA, NBL1, NBPF1, NCAPG, NDRG1, NDUFAF6, NECAP2, NFIC, NFKBIE, NHS, NKD2, NKX3-2, NOCT, NOMO1, NOP16, NOP58, NOTCH3, NPAS3, NPHP3, NPNT, NR1H3, NRIP1, NT5C2, NUAK1, NUP107, NUSAP1, OCIAD2, OGFOD1, OGFR, OPA3, OPN3, OPRL1, OPTN, OSBPL7, OTUD6B, OXTR, P2RY6, P3H4, PACSIN1, PALM, PANX2, PAQR7, PAQR8, PARM1, PARP14, PC, PCDH17, PCDH19, PCDH9, PCDHB16, PCNA, PCNX1, PCP4, PCSK6, PCTP, PDLIM1, PDS5A, PDSS1, PDZK1, PEX39, PFKFB3, PHAX, PHF14, PHGDH, PHLDA1, PHLDA2, PHLDB1, PHLDB3, PIAS3, PIAS4, PID1, PIGB, PIK3IP1, PIM1, PIP4K2A, PIR, PITPNC1, PKIB, PKMYT1, PKNOX1, PLA2G4C, PLA2G4F, PLAAT3, PLAC1, PLAU, PLCG2, PLEKHB2, PLEKHF1, PLEKHF2, PLEKHG4, PLEKHH2, PLEKHN1, PLOD2, PLPP3, PLXDC2, PMP22, PNISR, PNMA1, PNPLA6, PNPLA7, PODXL, POLA2, POLR1B, PPFIBP2, PPIL1, PPL, PPP2R2C, PRKCD, PRKRIP1, PROM2, PRPF31, PRPS1, PRRT2, PRRT3, PRXL2A, PSTPIP2, PTGER3, PTGES, PTGR3, PTP4A2, PTRH1, PUM2, PYCARD, QSOX1, RAB15, RAB18, RAB26, RAB31, RAB37, RAB4B, RAB5B, RAB9A, RAD21, RAD23B, RAD54B, RALGDS, RAPGEF6, RAPGEFL1, RASA3, RASD1, RASEF, RASL11B, RBM24, RBM4, RBM4B, RCAN1, RCBTB2, RELB, RERG, RET, RGCC, RGL1, RGS16, RGS2, RHOB, RHOBTB2, RHOBTB3, RHPN2, RIMS3, RIPK4, RMI1, RND1, RNF170, RNF207, RNF39, RPE, RPL13, RPL7A, RPP40, RPRM, RPS12, RPS6KA5, RRP1B, RSRP1, RTL10, RUSC2, RYBP, S100P, S1PR3, SACK1A, SAFB, SALL4, SAMD9, SASH1, SAT1, SCCPDH, SCML2, SDCBP, SEC14L2, SELENOT, SEMA3B, SEMA3E, SEPTIN5, SEPTIN9, SERPINA3, SERPINA5, SERTAD2, SFXN2, SGK1, SGK3, SGSM1, SH2D3A, SH2D4A, SH3BP4, SHANK2, SHISA2, SHROOM2, SIDT2, SIGIRR, SIK1, SIPA1L2, SIX5, SLC16A6, SLC16A9, SLC19A1, SLC22A23, SLC25A16, SLC25A29, SLC27A3, SLC29A1, SLC2A1, SLC2A10, SLC2A4RG, SLC30A1, SLC30A6, SLC31A2, SLC37A3, SLC38A2, SLC39A8, SLC41A2, SLC7A5, SLC9A2, SLCO2A1, SLIT2, SLITRK4, SMAD6, SMARCA2, SMYD2, SNTB2, SNX29, SOCS3, SOX13, SOX18, SOX3, SOX9, SPATS2, SPIRE2, SPRING1, SPRY4, SPTBN2, SQSTM1, SRPK1, SSB, SSBP2, ST3GAL1, ST6GALNAC4, STAG2, STAT4, STC2, STRADB, STX5, SULT2B1, SUOX, SUPT20H, SVIL, SYBU, SYTL4, TACC1, TAF15, TAF1D, TAGLN, TAX1BP3, TBC1D4, TCEAL1, TCF12, TDRD1, TEDC1, TENT5A, TENT5B, TFAP2C, TFF1, TFPI, TGFB2, TGFBI, TGFBRAP1, TGM2, THBS1, THNSL2, TIA1, TIMP3, TIPARP, TIPIN, TLE2, TLN2, TM2D1, TM4SF1, TMED10, TMEM125, TMEM131L, TMEM156, TMEM158, TMEM17, TMEM198, TMEM42, TMEM44, TMEM63A, TMEM64, TMEM70, TMEM79, TMEM91, TMT1B, TNFRSF11B, TNFRSF12A, TNFRSF21, TNIP1, TNS3, TOM1L2, TOP1, TOR1AIP1, TOX2, TP53INP2, TPD52L1, TRAK1, TRMT1L, TRMT2B, TSC22D3, TSPAN9, TUBB3, TUFT1, TYRO3, UBE2L6, UBN1, UBR5, UBTD1, UGDH, UNC13D, UNKL, UPP1, USP10, VAMP5, VASN, VAV2, VDR, VEGFC, VPS54, VPS9D1, VRK1, VTCN1, VWF, WBP4, WDR12, WDR43, WDR73, WDR83, WFS1, WIPI1, WNT10B, WNT7B, WSB1, WWC3, WWP2, XBP1, XRCC2, XRCC5, ZBED4, ZBED8, ZBTB4, ZBTB46, ZCCHC8, ZCWPW1, ZDHHC6, ZMYM6, ZMYND15, ZNF106, ZNF121, ZNF14, ZNF20, ZNF217, ZNF223, ZNF274, ZNF281, ZNF30, ZNF362, ZNF365, ZNF385A, ZNF462, ZNF467, ZNF469, ZNF483, ZNF577, ZNF585A, ZNF703, ZNF823, ZNF830, ZSWIM3, ZSWIM8, ZWILCH
Column: 1471-2164-12-36-S3.XLS-Additional_Table_1-Unnamed_1
Caption: able to bind chromatin indirectly, by physically interacting with DNA-bound TFs (tethering), including SP1 [4**3**]  Additional File 3Sheet 1: Additional Table S1 Differentially Regulated Genes. Overview of the 921 genes differentially regulated by E2 in ERβ+ vs ERβ- cells, containing the following additional information: gene set membership, symbol, Entrez ID, gene name and expression values (fold-change). Sheet 2: Additional Table S2 TFBS enrichment matrix. The worksheet shows the over-representation values for the TF binding matrices from ERE- binding sites. Sheet 3: Additional Table S3 Primary ERβ target genes, showing ERβ binding sites within 10 kb of the TU. Overview of the 424 putative ERβ primary gene targets containing the following additional information: gene set membership, category of ERβ binding sites, Symbol, Entrez ID, Gene Name, TU Coordinates, ERα Binding Sites Coordinates and ERβ Binding Sites Coordinates. Sheet 4: Additional Table S4 Primary ERα target genes, showing ERα binding sites within 10 kb of the TU in ERβ- cells. Overview of the 228 putative ERα primary gene targets containing the following additional information: Symbol, Entrez ID, Gene Name, TU Coordinates  Click here for file

Genes (411): ABAT, ABCC5, ABHD2, ABHD8, ABTB3, ACAD10, ACER3, ACOT4, ACOX3, ADORA1, AFAP1L2, AGO2, AKAP1, AKR1C2, ANGPTL4, ANK3, ANKRD1, ANKRD13D, ANKRD23, ANKRD33, APMAP, ARHGEF16, ARID4B, ARRB1, ARRDC2, ASPSCR1, ATG16L2, ATP1B1, ATP2C2, ATP6V0A4, ATP6V0E1, ATP6V1C2, ATXN1, B3GALT4, B4GALT1, BACE1, BAG1, BANP, BARD1, BATF, BCAM, BCL2, BCL3, BCL9L, BDKRB2, BICDL2, BMF, BMP7, C14orf132, C17orf58, C1QTNF6, C1orf122, C1orf21, C1orf216, C6orf141, CA12, CALCR, CALML5, CAMK2G, CAP2, CAPN5, CAPN8, CCDC74A, CCDC92, CCN5, CCNP, CCPG1, CD55, CD82, CD9, CDC34, CDH1, CDH10, CDH3, CDK6, CEBPA, CELSR2, CEMIP, CFAP206, CGN, CHD9, CHPT1, CHSY1, CLCF1, CLDN23, CLDN9, CLMB, CMSS1, CNST, CREBRF, CRISPLD2, CROT, CSRNP1, CSRP1, CTNND2, CTSD, CYB5A, CYP1A1, CYP1B1, CYSRT1, DCAF4, DCDC2, DDX21, DDX47, DENND2C, DENND2D, DEPTOR, DHRS2, DHRS3, DIO1, DIP2C, DLL1, DNAAF1, DNAAF19, DNAJB6, DOCK1, DOCK8, DOK7, DOP1B, DSCAM, EDC3, EDN1, EFHD1, EFNA1, EFR3B, ELF3, ENC1, ENTPD3, ENTPD8, EPHA2, EPS15L1, ERC2, ESR2, FAM174B, FAM234B, FAXDC2, FCAR, FKBP4, FLNB, FLVCR2, FREM2, FUT4, FXR1, FXYD3, GAB2, GALNT16, GDF15, GDPD3, GFRA1, GLA, GNA14, GPR37L1, GPRC5A, GPRC5C, GPSM1, GRAMD1A, GRB10, GREB1, GREB1L, GSTM3, GTF2IRD1, HCAR1, HEG1, HES1, HEY1, HIPK2, HK1, HOMER2, HOXC13, HPDL, HS6ST2, HSPA4, HSPB8, IER2, IER3, IFT122, IGDCC3, IGFBP4, IGFL1, IGSF9, IL17RB, INSIG2, IRF2BPL, IRS1, IRS2, ISG20, ITGA5, JAK2, JPH3, JUNB, KANK1, KCNK1, KCNMA1, KEAP1, KHDC4, KLF9, KLHDC9, KRT13, KRT15, KYNU, LAMC1, LATS2, LCP1, LDHD, LMCD1, LRIG1, LRRC8D, MACF1, MAOA, MARCKS, MB, MB21D2, MBNL2, MBOAT1, MCCC2, METTL2A, MICB, MID1IP1, MIDEAS, MIDN, MITF, MREG, MTCP1, MTRR, MX1, MYB, MYC, MYEOV, MYH9, MYPN, N4BP3, NANS, NAV2, NBEA, NBPF1, NDRG1, NFIC, NHS, NKD2, NOCT, NOP16, NOTCH3, NPAS3, NPNT, NRIP1, NT5C2, NUAK1, OGFR, OPA3, OPRL1, OSBPL7, P2RY6, P3H4, PACSIN1, PALM, PARM1, PCSK6, PCTP, PDLIM1, PDZK1, PFKFB3, PHLDB1, PIAS3, PIAS4, PID1, PIGB, PIP4K2A, PITPNC1, PKIB, PKNOX1, PLAAT3, PLAC1, PLCG2, PLEKHF1, PLEKHF2, PLEKHN1, PLOD2, PLPP3, PNPLA7, PODXL, PPFIBP2, PPL, PPP2R2C, PRKCD, PRKRIP1, PRPS1, PRRT2, PRXL2A, PSTPIP2, PTGER3, PTGES, PTP4A2, PTRH1, QSOX1, RAB15, RAB26, RAB37, RAB4B, RAD54B, RALGDS, RAPGEFL1, RASA3, RASEF, RCAN1, RET, RHOB, RHOBTB3, RHPN2, RIMS3, RIPK4, RNF170, RPL13, RTL10, RUSC2, S100P, S1PR3, SASH1, SDCBP, SEC14L2, SELENOT, SEMA3B, SEMA3E, SEPTIN9, SERPINA3, SFXN2, SGK1, SGK3, SH3BP4, SHANK2, SHROOM2, SIDT2, SIGIRR, SIK1, SLC16A6, SLC19A1, SLC22A23, SLC29A1, SLC2A1, SLC2A10, SLC37A3, SLC7A5, SLC9A2, SLCO2A1, SLITRK4, SMARCA2, SNX29, SOCS3, SOX13, SOX18, SOX3, SOX9, SPATS2, SPIRE2, SPTBN2, SQSTM1, SRPK1, ST3GAL1, STC2, SULT2B1, SVIL, SYBU, TAX1BP3, TCF12, TDRD1, TFAP2C, TFF1, TGFB2, TGFBRAP1, TGM2, THBS1, TIA1, TIPARP, TLN2, TMEM63A, TMEM79, TNFRSF12A, TNIP1, TNS3, TOM1L2, TOP1, TPD52L1, TRAK1, TSC22D3, TUFT1, UBTD1, UGDH, UNKL, USP10, VAMP5, VASN, VAV2, VPS9D1, VTCN1, VWF, WBP4, WFS1, WIPI1, WNT7B, WSB1, WWC3, WWP2, XBP1, ZBED4, ZCCHC8, ZCWPW1, ZNF217, ZNF365, ZNF385A, ZNF462, ZNF703, ZNF823
Column: 1471-2164-12-36-S3.XLS-Additional_Table_3-Unnamed_2

Genes (220): ABAT, ABCA1, ABCC5, ACOX3, ADGRG6, ADORA1, AFAP1L2, AGO2, ANKRD13D, ARPP19, ARRDC2, ATF3, ATP1B1, ATP2C2, ATP6V0A4, B4GALT1, BANP, BCL3, BMF, BMP7, C1QTNF6, C1orf21, C6orf141, CA12, CACNG6, CALCR, CALML5, CAP2, CAPN5, CAPN8, CBL, CCDC117, CCN5, CD44, CDCA7, CELSR2, CEMIP, CGN, CHD9, CLCF1, CLDN23, CLDN9, CMSS1, CNST, CORO2A, CRABP2, CRISPLD2, CROT, CSRNP1, CTSD, CYP1A1, CYP1B1, CYSRT1, DAB2, DCAF4, DCDC2, DENND2C, DEPTOR, DHRS2, DHRS3, DLL1, DNAJB6, DNAJC12, DOK7, DSCAM, EDN1, EFHD1, EFNA1, EFR3B, ELF3, ELOVL6, ENC1, EPHA2, EPS15L1, FAM174B, FAXDC2, FGF18, FKBP4, FOXD2, FREM2, FRMD6, FXR1, GAB2, GDF15, GFRA1, GHR, GINS3, GLA, GLB1L2, GNA14, GOLPH3L, GPHN, GPRC5C, GRAMD1A, GREB1, GRM4, H3-3B, HCAR1, HES1, HOXC13, HS6ST2, HSPB8, ICAM3, IER2, IGFBP4, IL17RB, IRF2BPL, IRS2, ISG20, ITPRID2, JUNB, KIAA0513, KRT13, KRT15, LARS1, LHX6, LMCD1, LRRC8E, MACF1, MALL, MAOA, MAPT, MICB, MIDN, MREG, MYB, MYEOV, N4BP3, NAV2, NDRG1, NFIC, NRIP1, NT5C2, OSBPL7, PCSK6, PCTP, PDZK1, PHAX, PHLDB1, PIGB, PKIB, PKNOX1, PLAC1, PLEKHB2, PLEKHF1, PLEKHH2, PLOD2, PNPLA7, PODXL, PPL, PRKCD, PTP4A2, RAB26, RAB31, RAPGEFL1, RASEF, RBM4, RCAN1, RERG, RET, RND1, RNF207, RPE, RPRM, SALL4, SEMA3E, SFXN2, SGK3, SH3BP4, SIK1, SLC16A9, SLC22A23, SLC29A1, SLC2A1, SLC39A8, SLCO2A1, SLIT2, SLITRK4, SNX29, SOX3, SPIRE2, SPRING1, SPRY4, ST3GAL1, STC2, SVIL, SYBU, SYTL4, TACC1, TDRD1, TFF1, TGFBI, TGFBRAP1, TIA1, TM4SF1, TMED10, TMEM64, TNFRSF11B, TNFRSF12A, TNS3, TOM1L2, TOP1, TPD52L1, TSC22D3, TUFT1, UBR5, UNC13D, USP10, VAMP5, VASN, VTCN1, VWF, WDR83, WNT10B, WWP2, XBP1, XRCC5, ZCCHC8, ZNF106, ZNF365
Column: 1471-2164-12-36-S3.XLS-Additional_Table_4-Additional_Table_4

Paper: PMC3025958
